Paper: PMC8266312
Gene lists read by software from the paper's tables and supplementary files (Rummagene). Names were converted to human gene symbols, whatever the organism studied; row order is not kept.

Column: aging-13-203179-s002.doc-0-Supplementary_Table_1_A_total_of_97_MDGs_were_screened_in_COAD_patients_from_TCGA_data
Caption: identified as MDGs (Pearson coefficient < -0.3 and P < 0.05; Figure 2 and **Supplementary Table 1**)
Genes (97): ACVRL1, ADAMTS1, ADHFE1, ANO5, ANPEP, AOX1, ARHGAP20, ARMCX1, ARRB1, B3GNT7, B3GNT8, BEST4, BEX1, BEX4, BIN2, BMP2, BMP3, C1orf115, CA12, CBLN2, CD177, CD1D, CD52, CES2, CES3, CHRDL1, CKB, CLIP4, CPNE5, CXCL12, DPP10, DPT, ECRG4, EPB41L3, EYA2, FAS, FBLIM1, FBLN1, FCGBP, FEV, FGFR2, FOXD2, GGT6, GNA11, GOLM1, GPR15LG, GPRIN2, GPX3, GSTM1, GSTM2, GSTM5, HMGCS2, HPSE2, ITM2C, JAM2, KLF4, KLF9, KLHL34, LAMA1, LEAP2, LRRN4CL, MAL, MARCKS, MT1E, NAP1L2, NEURL1B, NKX2-3, NPY, PIGR, PROM2, PTGDR, PTGER4, RBM24, RBM47, RCSD1, RELN, SCNN1B, SFRP1, SH3GL3, SHISA3, SLC9A2, SLCO4C1, SST, STMN2, SUCLG2, SYNM, TMEM220, TMEM35A, TMEM61, TRIM9, TXNIP, USP2, VILL, VLDLR, VPS35L, VSIG2, VSTM2A
